Paper: PMC12659246
Source: Rummagene, which extracts columns of genes from supplementary tables. Genes are given as human symbols even where the study used another organism, and not in the table's order.

Column: 12888_2025_Article_7447.nxml-Table_1-Case_ID
Genes (6): C3, C2, C4A, C6, C5, C7
